Paper: PMC5845420
Source: Rummagene, which extracts columns of genes from supplementary tables. Genes are given as human symbols even where the study used another organism, and not in the table's order.

Column: Table_2.DOCX-0-Gene
Caption: Click here for additional data file
Genes (73): MGAT3 DSP CCL24 BOD1L1 THAP3 SACS PLEKHG1 ASTL FAM227B LIG3 FLG2 COL6A5 TRIM49C ADSL SPATA31A3 ACSS1 GALNT8 CRAMP1 BEST2 ARSA ROM1 KLHL10 DPP4 MBD1 ZNF16 MYH15 COL12A1 SLC28A3 AKT1S1 AFG2B CDC42EP5 DDR2 ZNF286A HLX MUC4 TMPRSS11A CENPE KIF1C CREM TMEM203 CRTAC1 SIRT6 SPATA31D1 SRPK2 SKOR2 GBE1 OR9A4 KCNC2 MTUS1 SLC17A9 ITGA2 CSKMT FAM209A TXLNB GSE1 PDLIM7 GLI3 RIF1 ST3GAL2 DMGDH CCDC144A OR56B4 CCDC186 VASN BMPR1B NPHP4 KIAA0408 BCAR1 SYNGR4 ARHGAP29 PTGIR RYR2 MUC17
